Paper: PMC11965655
Gene lists read by software from the paper's tables and supplementary files (Rummagene). Names were converted to human gene symbols, whatever the organism studied; row order is not kept.

Column: DataSheet1.pdf-23-Gene
Genes (8): IL20RA NCAM1 NRROS FLT4 MRC2 ADGRE3 CD209 TLR10
